Gene lists read by software from the paper's tables and supplementary files (Rummagene). Names were converted to human gene symbols, whatever the organism studied; row order is not kept.

Genes (6): CCL19, CNIH4, SOX4, SORBS2, GAPDH, SPP1
Column: CAM4-10-3808-s003.docx-0-Gene_symbol
Caption: = 109. The characteristics for the two groups are shown in Supporting Information File **S1**  Table S1  Click here for additional data file

Paper: PMC8178492
